Paper: PMC4634700
Source: Rummagene, which extracts columns of genes from supplementary tables. Genes are given as human symbols even where the study used another organism, and not in the table's order.

Column: v1.xml-Table_4-Antibody_Target
Genes (15): CA6, CD19, CD22, CD33, CD37, CD70, CEACAM5, ERBB2, FOLH1, GPNMB, NCAM1, NECTIN4, SDC1, SLC44A4, TNFRSF8
